Source: Rummagene, which extracts columns of genes from supplementary tables. Genes are given as human symbols even where the study used another organism, and not in the table's order.

Genes (9): BRCA1 ERBB2 GNA11 JAK2 MAP2K2 NTRK1 PDGFRB RAF1 TP53
Column: 41598_2024_63486_MOESM5_ESM.docx-5-AKT1

Genes (9): BRCA2 ERBB3 GNAQ GNAS JAK3 MET NTRK2 PIK3CA RET
Column: 41598_2024_63486_MOESM5_ESM.docx-5-ALK

Genes (8): CDK4 FGFR1 HRAS KIT MTOR NTRK3 POLD1 ROS1
Column: 41598_2024_63486_MOESM5_ESM.docx-5-AR

Genes (8): CDKN2A FGFR2 IDH1 KRAS NRAS PALB2 POLE SMO
Column: 41598_2024_63486_MOESM5_ESM.docx-5-ARAF

Genes (8): EGFR FGFR3 IDH2 MAP2K1 NRG1 PDGFRA PTEN STK11
Column: 41598_2024_63486_MOESM5_ESM.docx-5-BRAF

Genes (105): ACVR1B APTX AR AREG ATP2B3 BCL10 BCL2L11 BCORL1 BUB1B CASP8 CCND2 CCND3 CDH10 CDKN2B CDX2 CETN2 CIITA CREB3L2 CSF3R CYLD DCLRE1B DDR2 DDX3X DNM2 EIF3E ELOA EME1 ERBB3 ERC1 ERCC6 EXT2 FANCA FANCL FANCM FES FGFR3 FRS2 FUS GBA1 GNAS GRIN2A HELQ HFE HMGA2 IGF1R IKZF1 KCNJ5 KDR KMT2D LIFR LIG3 MAX MCL1 MLLT3 MNAT1 MSH2 MUTYH MYOD1 NF2 NFIB NOTCH3 NTRK3 NUDT1 NUP93 PDPK1 PER1 PIK3CA PIK3CB POLD1 POLE3 POLI POU5F1 PPP4R2 PRCC PRKAR1A PTPN13 RAD51 RAD52 RAP1GDS1 RECQL RET RFC3 RHOA RNF4 RUNX1T1 SDHD SEM1 SH2B3 SLIT2 SMARCA4 SOS1 SPRTN SRGAP3 TBX3 TERT TGFBR1 TOP2A TOPBP1 TYK2 UBE2T WIF1 XAB2 XRCC5 ZNF703 ZNRF3
Column: 41598_2024_63486_MOESM5_ESM.docx-6-ABL1

Genes (105): ACVR2A AEN ARAF ARHGAP5 ATRIP AXIN1 BCL11A BIRC3 BRAF CACNA1D CBFA2T3 CCNE1 CD274 CDH11 CEBPA CHAF1A CHD1 CLIP1 CREBBP CTCF CYP17A1 DCLRE1C DDX5 DNMT1 DNMT3A EIF4A2 EME2 EMSY ERBB4 ERCC8 EREG EZR FANCB FAT1 FEN1 FGFR4 FH G6PD GEN1 GFI1 GSK3B HDAC2 HES1 HIF1A HNF1A IGF2 IL6ST KDM5A KEAP1 KNL1 LIG4 LMNA MDM2 MECOM MLST8 MPG MSH6 NAB2 NABP2 NFKBIA NHP2 NOTCH4 OGG1 PAK1 PALB2 PEDS1 PIK3CD PIK3R1 PMS1 POLE POLE4 POLK PPARG PPP4R4 PRDM1 PRKCH PTPRD RAD51B RAD54B RASA1 RECQL4 RFC4 RHOH RICTOR RNF8 SBDS SERPINA1 SETMAR SH2D1A SMAD2 SMARCB1 SOX2 SRSF2 TCF3 TDG TGFBR2 TP53 TP53BP1 TP63 U2AF1 UBE2V2 WT1 XPA XRCC6 ZNF750
Column: 41598_2024_63486_MOESM5_ESM.docx-6-ABRAXAS1

Genes (105): ABCB11 AFF3 ALKBH2 ARID1A ARID1B ATRX AXIN2 BCL11B BCR BIRC5 BRCA1 CALR CBFB CCNO CDK12 CDK2 CENPX CHEK1 CLK2 CLTCL1 CRKL CTNND2 CYP2C19 DDB1 DDX6 DOCK8 EGFR ELANE ENDOV EP300 ERCC3 ERF EXO1 FAH FANCC FBXW7 FHIT FLCN GALNT12 GJB2 GLI1 GSTT1 GTF2H1 HFM1 HGF HIP1 HNRNPA2B1 IL7R IRS2 KDM5C KIT LASP1 LMO1 MAD2L2 MDM4 MED12 MPL MPLKIP MTOR NCOA3 NEIL1 NKX2-1 NME1 NPM1 PARP1 PAX3 PBRM1 PER2 PIK3R2 PIK3R3 PNKP POLG POLL PPM1D PPP2R2A PRDM16 PRKDC PRSS1 PTPRT RAD51D RAD9A RBM10 RECQL5 RFC5 RIT1 RNF43 RPA1 SDC4 SERPINB3 SHOC2 SHPRH SMAD3 SMO SOX9 SRY TCF7L2 TDP1 THBS2 TPMT TREX1 TSC1 UGT1A1 UNG XPC XPO1
Column: 41598_2024_63486_MOESM5_ESM.docx-6-AKT1

Genes (104): ABI1 AFF4 ALKBH3 ARID2 ATM AXL BCL2 BLM BMP5 BRCA2 CAMTA1 CBL CD79A CDK4 CDK8 CHD2 CHEK2 CNBP CRLF2 CTR9 CUL3 CYSLTR2 DDB2 DICER1 DPYD ELF3 EPAS1 EPCAM ERCC1 ERRFI1 ETNK1 FAAP100 FAM135B FANCD2 FGF3 FLT1 FOXL2 GAS7 GLI2 GNA13 GTF2H3 H3-3A HLA-A HLTF HOOK3 HOXB13 INPP4B ITGAV KDM6A KRAS LATS1 LZTR1 MBD4 MEF2B MET MSH3 MTAP MYC NCOR1 NEIL2 NONO NRAS NRG3 PARP2 PAX5 PCDH9 PER3 PIM1 PLCG2 POLB POLH POLM PPP2R1A PRDM9 PRPF19 PSIP1 PTCH1 QKI RAD54L RAD9B REV1 RFWD3 RIF1 RNF213 ROS1 RPA2 SDHA SETBP1 SLC25A13 SLX1A SMAD4 SPEN SRC STAT3 TCL1A TDP2 TIMELESS TRAF7 TREX2 TSC2 UROD USP1 XRCC1 YAP1
Column: 41598_2024_63486_MOESM5_ESM.docx-6-AKT2

Genes (103): ACKR3 AMER1 APEX1 ARNT ATR B2M BCL2L1 BMPR1A BRIP1 CANT1 CBLB CCNH CD79B CDK6 CDKN1A CHD4 CNOT3 CRBN CRNKL1 CUL1 CUL4A DAXX DIS3 DMC1 DROSHA ELF4 EPHA2 EPHA7 ERCC2 ESR1 ETV6 FAAP20 FAM47C FANCF FGF4 FLT3 FOXP1 GATA1 GLI3 GPC3 GTF2H4 H3C2 HLA-B HMGB1 HOXA11 HRAS ITK JAK1 KLF4 LATS2 LRP1B MAP2K4 MDC1 MEN1 MLH1 MSH4 MYB MYCN NCOR2 NEIL3 NOP10 NRG1 NSD2 PARP3 PAX7 PDCD1LG2 PHF6 PLXNA1 PLXNB1 POLD3 POLN PPP4R3A PREX2 PTEN PTK2 RAD21 RAD23A RAF1 RBBP8 REV3L RGS7 RMI1 RPA3 RPS6KA3 RPTOR SDHAF2 SF3B1 SLC29A1 SLX4 SMARCA1 SPOP STAG2 SUFU TEAD2 TELO2 TMEM127 TRIM37 UBE2A USP6 UVSSA VEGFA XRCC2 ZFHX3
Column: 41598_2024_63486_MOESM5_ESM.docx-6-AKT3

Genes (104): ACSL3 ANK1 APEX2 ASXL1 AURKA BAP1 BCL6 BRD4 BTK CARD11 CCDC6 CDC73 CDK7 CDKN1B CDKN1C CHIC2 COL7A1 CRTC1 CSF1R CUL5 CUX1 DDIT3 DIS3L2 DNTT EBF1 ELK4 EPHA3 EPHB1 ERCC4 EWSR1 EZH2 FAAP24 FANCG FAS FGFR1 FLT4 FRK GATA2 GNA11 GRB2 GTF2H5 HDAC1 HLA-C HUS1 HUS1B IDH1 JAK2 JMJD1C KMT2A LCK MAP2K1 MAP3K1 MGA MGMT MLH3 MSH5 MYCL NBN NDRG1 NHEJ1 NOTCH1 NSD3 NTRK1 PARP4 PAX8 PDGFRA PHOX2B PML POLD4 POLQ POT1 PPP4R3B PRF1 PTK6 RAC1 RAD1 RAD23B RAD54L2 RARA RBX1 RFC1 RHBDF2 RMI2 RPA4 RPS6KB1 RXRA SDHB SFPQ SLC34A2 SMARCA2 SMUG1 SPRED1 STK11 SUZ12 TET2 TMPRSS2 TOP3A TSHR UBE2B USP8 VHL WDR48 XRCC3 ZNF217
Column: 41598_2024_63486_MOESM5_ESM.docx-6-ALK

Genes (104): ACVR1 APLF APOBEC3B ATP1A1 BARD1 BAZ1A BCOR BTG1 CARS1 CCNB1IP1 CCND1 CDH1 CDKN2A CDKN2C CENPS CIC CREB3L1 CRTC3 CTNNB1 CXCR4 DCLRE1A DDX10 DKC1 DUT EED ELL EPS15 ERBB2 ERCC5 EXT1 FAN1 FANCE FANCI FAT4 FGFR2 FOXA1 FUBP1 GATA3 GNAQ GREM1 H2AX HEY1 HMBS IDH2 IKBKE JAK3 JUN KMT2C LEF1 LIG1 MAP2K2 MAPK1 MITF MMS19 MRE11 MUS81 MYD88 NF1 NFE2L2 NOTCH2 NT5C2 NTHL1 NTRK2 PCNA PDGFB PDGFRB PICALM PMS2 POLE2 POU2AF1 PPP4R1 PPP6C PRKACA PTPN11 RAD18 RAD50 RAD51C RANBP2 RB1 RDM1 RFC2 RHEB RNF168 RRM2B RUNX1 SDHC SETD2 SGK1 SLC45A3 SOCS1 SPO11 SPTA1 SYK TBL1XR1 TFE3 TNFAIP3 TOP3B TSPAN31 UBE2N WAS WRN XRCC4 ZBTB16 ZNF479
Column: 41598_2024_63486_MOESM5_ESM.docx-6-APC

Paper: PMC11189402
